Source: Rummagene, which extracts columns of genes from supplementary tables. Genes are given as human symbols even where the study used another organism, and not in the table's order.

Genes (47): ABHD1, AFF3, AMZ1, APBA2, APOC1, ARC, ASCL5, ATP2A1, BAIAP2L2, CCDC148, CCDC88B, CCT6B, CD22, CFAP184, CLEC18A, CLEC18C, CPQ, CPXM2, DNAAF1, DUSP15, FLT3LG, FUOM, GRAMD1C, HOXC4, HSD17B14, KCNF1, KCNJ13, KCNK5, KIF12, KRT13, LRRC4B, LRRN2, NPAS1, OR8A1, PCDHA2, PGF, POTEM, PPP1R2B, PXDC1, SACK1F, SLC13A4, SPRY1, TCEAL8, TNNT2, TSPAN10, WBP1, ZNF404
Column: 41523_2026_1007_MOESM1_ESM.pdf-0-Unnamed_0

Genes (39): AASS, AGXT2, AMIGO2, ARMCX5-GPRASP2, BMERB1, C2orf72, CBLN3, CCDC122, CCR10, CEACAM6, CIB2, CXCR4, DLX2, FAM171B, FGF12, GPRASP2, GRM4, H2BC17, H3C2, IGSF22, KRT222, LDLRAD1, MAB21L4, MS4A7, OAS2, RGS6, RNF128, RNF225, RTL5, SHF, SHFL, SIRT4, SRARP, TGM2, TM4SF18, TP53TG3E, TSNAXIP1, UNC5A, VGLL1
Column: 41523_2026_1007_MOESM1_ESM.pdf-0-ENDX

Genes (61): ACKR2, ACOT6, ADAMTS4, B4GALT1, C1QL4, C1orf21, C1orf226, CD8A, CHAC1, CRYGS, CXCL12, FAM86B2, FGD3, FHL1, FSIP1, GJC3, GNG13, GPR68, GREB1, HERC5, HERC6, HEY2, HLF, ICAM5, IGSF1, IGSF6, IL6ST, IRAK1BP1, KCNH1, KLK11, MAN1A1, MDGA1, MPPED2, MYBL1, MYC, NACA2, NOS1AP, NPY1R, NR5A2, PGR, PKIB, PPM1K, PRRX2, RAMP3, RNF223, SEMA3G, SEMA6A, SERPINA10, SLC43A1, SMKR1, SOX3, SPATA46, SPINK5, SYTL4, TGFA, TMPRSS3, VXN, WDR97, WNT10B, XYLT1, ZNF613
Column: 41523_2026_1007_MOESM1_ESM.pdf-1-SUSD3

Genes (34): ACYP2, ASPNAT, CHST1, CORO1A, COXFA4L2, CSNK1E, CYP4Z1, DEPP1, DNAI7, DUSP2, DUSP7, EMP1, ENPP3, ERP27, GJA1, IGSF23, KCNF1, KCNH2, KCNK5, LRRC31, LRRN3, MAPT, MYBL1, PGBD5, PHKG1, PPAN, SCGB3A1, SLC7A11, SMIM45, STON1, TMPRSS3, TPRG1, TREX2, VTN
Column: 41523_2026_1007_MOESM1_ESM.pdf-1-ITGB6

Genes (45): A4GALT, ACOX2, ADRA2A, AREG, CARMIL2, CILP2, CISH, CLIC6, CXCL12, CYP2S1, CYP4F22, DOK7, EGR3, ELOVL2, EPGN, FCMR, GATA4, GFRA1, HERC5, HERC6, HEY2, INSM1, KCNH1, KCNQ5, KCTD6, MCHR1, NEIL2, NKAIN1, NXPH3, OLFM1, PFKFB3, PXK, RASGRP1, RFLNB, RUNX1, SLCO4A1, SNAI1, SPINK4, SULF2, SUSD3, TFF1, THBS1, TPM2, TRH, VGF
Column: 41523_2026_1007_MOESM1_ESM.pdf-2-Unnamed_0

Genes (12): BIRC7, CCDC88B, CD22, CPQ, KCNF1, KRT13, LRRC4B, PGF, PLXDC1, SMIM32, TAS2R31, TRIL
Column: 41523_2026_1007_MOESM1_ESM.pdf-3-Unnamed_0

Genes (56): AMZ1, ARX, C1orf226, CBLN3, CXCL12, CYP4Z1, DLX2, DNAAF1, EHF, ENPP3, EXOC3L4, EXTL1, GAL3ST2, GLRA3, GPR132, GPR68, GREB1, HERC5, HERC6, HEY2, IGSF1, KCNH1, KIF12, LASP1NB, LDLRAD1, MS4A7, NGFR, NOS1AP, NPY1R, NR5A2, OR8A1, PALMD, PAQR5, PCDH7, PGR, PKIB, PLGLB1, PLIN5, PPM1K, RAMP3, RENBP, SCNN1B, SERPINA1, SIM1, SOX3, SPATA46, STX1B, TGFA, TGFB2, TM4SF18, TMEM59L, TMPRSS3, TP53TG5, VXN, ZNF404, ZNF608
Column: 41523_2026_1007_MOESM1_ESM.pdf-4-SNORD4A

Genes (35): AASS, AGXT2, AMIGO2, ARMH1, C20orf144, C2orf72, CAPN12, CCDC154, COX7B2, CXCR4, CYP4B1, FAM171B, FGF12, GREP1, GRM4, H2AC15, H3C2, HOXB4, IGSF23, KRT222, KRTAP3-1, LGALS2, MCL1, NPPA, OAS2, PERCC1, RNF128, RNF225, SHC2, SLITRK6, SPATC1, SRARP, TACR2, TBX19, TGM2
Column: 41523_2026_1007_MOESM1_ESM.pdf-4-C1QTNF12

Genes (60): A4GALT, ABCG2, B4GALT1, BAMBI, BHLHA15, BTNL9, C1orf21, CCDC122, CILP2, CISH, CMTM7, CORO1A, CT45A2, CT45A8, CT45A9, DEPP1, EDA2R, EPGN, EVA1C, FSIP1, GAL, GJA1, HPSE, HSD17B14, HSH2D, IFIT3, IL6ST, IQCF6, KCNH1, KCTD6, KRTCAP3, LRRN3, MAN1A1, MAPT, MDGA1, MPPED2, MYBL1, MYC, NAV1, OLFM2, PCED1B, PGAM4, PLA2G4A, PPM1K, RAB26, RNF223, SERPINA6, SLC16A9, SLC6A11, SOX2, SYTL4, TFF1, TMEM269, TP53TG3E, TPRG1, TSNAXIP1, VXN, WNT10B, XYLT1, YBEY
Column: 41523_2026_1007_MOESM1_ESM.pdf-5-Unnamed_0

Genes (11): ATG9B, CD22, CPQ, FAM25A, H3C13, KRT13, MDP1, PGF, TMEM88, TRIL, ZNF404
Column: 41523_2026_1007_MOESM1_ESM.pdf-7-Unnamed_0

Genes (9): ACP3, CSNK1E, CYP4B1, H2AC15, HNMT, TBATA, TGM2, UNC5A, VSIG8
Column: 41523_2026_1007_MOESM1_ESM.pdf-7-Unnamed_4

Genes (60): ACOX2, ACP5, AMZ1, BIN1, C1orf226, C20orf144, C3, CCDC154, CDRT15, CNTNAP2, COL27A1, CXCL12, DNAAF1, DYNLRB2, EXOC3L4, FGD3, GPR132, GPR68, GRAMD1C, GREB1, GRM4, HERC5, HERC6, IGSF1, IL6ST, ITGB6, KCNF1, KCNH1, KIF12, MAPT, MYBL1, NKD2, NOS1AP, NPAS1, NPY1R, NR5A2, OAS2, PCDHA3, PGR, PKIB, PMAIP1, PPM1K, RAB3IL1, RAMP3, RGS6, SACK1E, SIM1, SLC1A1, SLC25A18, SMIM32, SOX3, SPATA46, TGFA, TMEM59L, TMPRSS3, VGF, VTN, VXN, WNK2, ZNF608
Column: 41523_2026_1007_MOESM1_ESM.pdf-8-CIB3

Genes (33): AASS, AMIGO2, C2orf72, CCDC122, CEACAM6, COL21A1, CYP4Z1, ENPP3, FAM171B, FGF12, H2BC17, HOXB4, HPX, IGSF22, IGSF23, KRTAP3-1, NDRG1, NPPA, NTSR1, PALMD, PCDH7, RGPD1, RNF128, RNF225, RTL5, SHF, SHFL, SLC15A2, SRARP, TACR2, TM4SF18, TP53TG3E, VGLL1
Column: 41523_2026_1007_MOESM1_ESM.pdf-8-AGXT2

Genes (68): A4GALT, ABCG2, AREG, ASPNAT, B4GALT1, C1QL4, CARMIL2, CD22, CILP2, CISH, CPZ, CYP2S1, CYP4F22, DOCK10, DOK7, EGR1, ELOVL2, EVA1C, FSIP1, GALNT16, GJA3, HERC5, HERC6, HEY2, HSD11B2, INSYN1, KCNK5, KCNQ5, KCTD6, KLK10, LRFN1, LRRN3, MAGEB17, MAN1A1, MCHR1, MDGA1, MS4A15, MYC, NEIL2, NKAIN1, NXPH3, OLFM1, OTULINL, PFKFB3, PGBD5, PRRX2, PXK, RARRES2, RASGRP1, RIMS4, RNF122, RUNX1, SCGB3A1, SEMA3G, SEMA6A, SERPINA6, SLCO4A1, STMN3, SULF2, SUSD3, SYTL4, TFF1, TGFB1, THBS1, TMEM59L, TPRG1, TREX2, ZNF222
Column: 41523_2026_1007_MOESM1_ESM.pdf-9-Unnamed_0

Genes (10): ACOX2, ADRA2A, CLIC6, CXCL12, EGR3, FCMR, GATA4, GFRA1, SNAI1, SPINK4
Column: 41523_2026_1007_MOESM1_ESM.pdf-10-Unnamed_0

Genes (49): AGXT2, AMIGO2, APOC1, BEND7, C1orf226, C20orf144, CCDC122, CCDC136, CD22, CXCL12, CYP4Z1, DRD4, FGF12, GIMAP2, GPR132, GPR68, GREB1, GREP1, GRM4, HERC6, IGSF1, KCNF1, KCNK5, KIF12, KRT13, KRT222, KRT24, MAB21L4, NKAIN1, NOS1AP, NOS3, PAQR5, PGF, PGR, PPM1K, RAMP3, RHOF, RNF128, SERPINA1, SETSIP, SIM1, SOX3, SPATA46, SRARP, TACR2, TGFA, TMEM266, USP35, VXN
Column: 41523_2026_1007_MOESM1_ESM.pdf-11-Unnamed_0

Genes (18): AASS, ARMCX5-GPRASP2, ARX, FAM171B, GLRA3, GPRASP2, H2AC15, HECW2, HSD17B14, IGSF23, KRT13, KRTAP3-1, PCDH7, PERCC1, PSPN, RTL5, TGM2, UNC5A
Column: 41523_2026_1007_MOESM1_ESM.pdf-11-Unnamed_4

Genes (65): A4GALT, AREG, C1QL4, CARMIL2, CISH, CORO1A, CPZ, CYP2S1, DOCK10, DOK7, DUSP2, ELOVL2, FAM47E, FCMR, GAL, GJA1, GPR68, HBA1, HBA2, HERC5, HSH2D, INSM1, KCNG3, KCNQ5, KCTD6, KLK10, LRFN1, MAN1A1, MCHR1, MS4A15, MUC2, MUC6, NAV1, NEIL2, NKAIN1, NPY1R, NXPH3, PDLIM3, PFKFB3, PGBD5, PIP5KL1, PLA2G4A, PLEKHS1, PLK3, PMAIP1, PPFIA4, PPM1K, PXK, RAB3IL1, RASGRP1, RNF223, RUNX1, SEMA3G, SERPINA6, SLC16A10, SNAI1, SULF2, SUSD3, SYTL4, TFF1, TGFB1, TGFBI, THBS1, TPRG1, VGF
Column: 41523_2026_1007_MOESM1_ESM.pdf-12-Unnamed_0

Genes (13): ACOX2, ADRA2A, CCR7, CLIC6, CXCL12, CYP4F22, EGR3, GATA4, GFRA1, HERC6, HEY2, SPINK4, TRH
Column: 41523_2026_1007_MOESM1_ESM.pdf-13-CILP2

Genes (41): ABHD1, AMZ1, ATG9B, BIRC7, CALML3, CCDC154, CCDC87, CCT6B, CD22, CFAP184, CIB3, CPQ, DNAAF1, FAM43A, FOXD2, HOXC4, HR, KCNF1, KIF12, KRT13, MDP1, NKAIN1, NXPH3, ODAD3, PDZD7, PFN4, PGF, PLIN5, RAB37, RAPGEFL1, SAMD14, SERPINA1, SH3RF2, SIM1, SMIM32, SPACA4, TAS2R5, TRIM73, USP35, ZNF442, ZNF583
Column: 41523_2026_1007_MOESM1_ESM.pdf-14-Unnamed_0

Genes (39): AASS, BMERB1, C20orf144, C2orf72, CFB, CYP39A1, CYP4Z1, DDX60L, EMP1, FAM171B, FGF12, FLRT3, GRM4, H2AC15, H3C2, IFIT3, IGSF23, KRT13, KRTAP3-1, LDLRAD1, MAB21L4, MCL1, NPPA, OAS1, OAS2, PALMD, PAQR5, PCDH7, PSPN, RAB9B, RFTN1, RGS6, RTL5, SOCS2, SRARP, TACR2, TBATA, TGM2, UNC5A
Column: 41523_2026_1007_MOESM1_ESM.pdf-14-402Z

Genes (27): ACOT6, ASPDH, C1orf226, CPXM2, CXCL12, FAM24B, GPR68, GREB1, HAS3, HERC5, HERC6, IGSF1, KCNH1, MYBL1, NOS1AP, NPY1R, NR5A2, PGR, PKIB, PPM1K, RAMP3, RERG, SOX3, SPATA46, TGFA, TMPRSS3, VXN
Column: 41523_2026_1007_MOESM1_ESM.pdf-15-FHL1

Genes (67): A4GALT, ACOX2, ACRV1, ADAMTS4, ADRA2A, AREG, ASPNAT, BHLHA15, BTNL9, C1QL4, CARMIL2, CHAC1, CILP2, CISH, CLIC6, COL27A1, CPZ, CXCL12, CYP2S1, CYP4F22, DOK7, EGR3, ELOVL2, FCMR, GFRA1, HERC5, HERC6, HEY2, INSYN1, KCNH2, KCNK5, KCNQ5, KCTD6, LOXL1, MYC, NAV1, NEIL2, NKAIN1, NKD2, OLFM1, PFKFB3, PGBD5, PLEKHS1, PRRX2, PXK, RASGRP1, RNF223, RUNX1, SCGB3A1, SEMA3G, SEMA6A, SERPINA6, SLC43A1, SNAI1, SPINK4, SUSD3, SYTL4, TFF1, TFR2, TGFB1, THBS1, TMPRSS3, TOMM20L, TPRG1, TRH, WNK2, WNT10B
Column: 41523_2026_1007_MOESM1_ESM.pdf-16-Unnamed_4

Paper: PMC13751627
